Paper: PMC4609150 (part 1 of 2)
Gene lists read by software from the paper's tables and supplementary files (Rummagene). Names were converted to human gene symbols, whatever the organism studied; row order is not kept.

Column: 13073_2015_228_MOESM5_ESM.xls-Sheet1-Unnamed_0
Genes (26): AKT1 ARFGEF1 ATG2B BRCA2 CHD8 COL6A2 GCC2 GGA3 MTUS2 OSBPL10 PHEX PIK3CA POTEF PXDNL RGS22 RPGR SCLT1 SUN1 TMPRSS15 TNC TP53 TRANK1 TRAPPC10 TTN UBR5 UNC5D

Column: 13073_2015_Article_228.nxml--Cosmic_genes
Caption: of these 176 genes are listed in Additional file 4: Table S3 and the **2**  Analysis results for the top genes including new and already established driver gene candidates. The table is split according to top 10 oncogene candidates (A) and top 10 tumor suppressor gene candidates (B)P value(A)AKT1ATG2BCOL6A2MTUS2OSBPL10POTEFSCLT1TNCTRANK1TRAPPC10(B)ARFGEF1BRCA2GGA3MPP6PHEXPXDNLRGS22TP53UBR5UNC5D
Genes (19): CROCC CSF2RA DDX11 EIF2B5 GON4L HMCN1 HYDIN NBPF14 NEB PCDHGA1 PIK3CA PKHD1L1 PTPRN2 RYR2 SPDYE3 SYNE1 TP53 TTC34 USH2A

Column: 13073_2015_Article_228.nxml--Gene
Genes (19): AKT1 ARFGEF1 ATG2B BRCA2 COL6A2 GGA3 MTUS2 OSBPL10 PHEX POTEF PXDNL RGS22 SCLT1 TNC TP53 TRANK1 TRAPPC10 UBR5 UNC5D

Column: 13073_2015_228_MOESM4_ESM.xlsx-Sheet1-Gene
Genes (171): A2M ABCB1 ACAT2 ACTA2 ADAMTS18 ADAMTS20 ADGB AKT1 ALPK1 ANKAR ANKRD17 AOAH AP1B1 AP4B1 ARAP1 ARFGEF1 ARHGEF7 ARID1B ARID4B ASCC3 ASTN2 ATAD2 ATG2B AUTS2 BBS9 BRCA2 BRD9 BTAF1 C9 CACNA2D4 CATSPERB CDH12 CFTR CHD5 CHD8 CIITA CLASP1 CLTC CNKSR2 CNOT1 CNTN4 CNTRL COL6A2 CPLANE1 CTTNBP2 CUL9 DHX57 DIP2A DLC1 DOCK8 DYNC1I1 ECPAS EDEM2 ERMN FANK1 FBH1 FER1L5 FNDC3B FRYL GABBR2 GCC2 GCN1 GCNT2 GGA3 GLG1 GPN1 GRIA1 GUCY2F HCLS1 HDX HECTD4 HEPH HIVEP3 IARS2 IGF1R ITGA8 ITGAE ITGAV ITGB1 KASH5 KCNQ1 KDM3A KIF14 KRT26 KTN1 LRRC7 LRRIQ1 LTBP1 MACROD2 MARK1 MICAL2 MLLT10 MSTO1 MTPAP MTUS2 MYH7B MYO18B MYO1B MYO5B NAA38 NAA60 NLRC5 NPR1 NRP2 NSMAF NUP85 OCA2 ODAD2 OSBPL10 PCDH11X PCNX2 PDE10A PHEX PIK3CA PLA2R1 PLEKHA6 PLGLB2 PMFBP1 POLE POLN POTEF PRDM10 PRKAR2A PRRC2B PSG9 PTPRE PXDNL RAPGEF4 RASGRF1 RASSF2 RFC1 RFX6 RGS22 RIMBP2 RIMS1 RPGR RPRD1B SAMSN1 SCLT1 SDCCAG8 SKIC3 SLC26A4 SMC1B SMC6 SPATA18 SUN1 TBC1D23 TBC1D4 TEP1 TET3 THSD7B TMC2 TMEM63C TMPRSS15 TNC TNS1 TOPBP1 TP53 TRANK1 TRAPPC10 TRAPPC9 TRERF1 TRHDE TRPM2 UBR5 UNC5D VAV3 VWDE XKR4 XPR1 ZMYM3

Column: 13073_2015_228_MOESM2_ESM.xlsx-AKT1-Gene
Genes (133): AARS1 ABCD3 ACSL1 ACSM1 ADAM21 ADCY1 AGBL2 ANGPTL2 ANKRD11 ARL2 ARL4C ATG9A ATP1B1 BAALC BCKDHB BRD7 CABYR CASD1 CFAP20 CIAPIN1 CLUL1 COQ9 CSNK2A2 DDAH1 DDO DDX19A DDX28 DHX38 DNAAF8 DNAH7 DNAI4 DNAI7 DNAJA2 DOC2A DPP4 DRC3 DUS2 DYNC1LI2 DYRK2 E2F4 ERBB4 ETNPPL FBXL2 FBXO31 FLNC FOLR2 FTL FUCA1 GDPD5 GLG1 GP2 GPRC5B HS3ST2 IGFALS IQCK IZUMO4 KARS1 KCNB1 KIF5C LMAN2L MAP4K4 MARCO MEAK7 MINDY1 MKNK2 MLXIP MMP15 MPPE1 MREG MRPS30 MSH3 MYB MYCBP NAT1 NIP7 NMB NME5 NRBF2 NUP93 OSGEPL1 PARD6B PCM1 PCSK6 PCTP PDCD4 PIERCE1 PIGB PIGV PIM1 PLA2G3 PLTP PLXND1 PMAIP1 POLI POLR2C PRG2 PRMT2IP PSKH1 PSMD7 RALGPS1 RBKS REEP1 RHBDL1 RNF2 SCUBE2 SETD6 SF3B3 SLC2A3 SLC35C1 SLC6A4 SLC7A6 SLC9A6 SNX24 ST7L TBC1D2B TCF25 TEKT2 THAP11 TMEM260 TMEM268 TMOD2 TXNL4B ULK4 USH2A VAT1 VPS35 WDR59 WHRN YBX1 ZDHHC7 ZMYND10 ZNF236 ZNF43

Column: 13073_2015_228_MOESM2_ESM.xlsx-ATG2B-Gene
Genes (20): ABCE1 AKAP17A ARMCX6 C6orf62 CASP9 CLCN1 E2F3 ERGIC2 GLB1L GPN1 HMGN4 HOXC13 ITIH4 MRPS10 NRAS NUDT18 PAK1IP1 RPP40 ZNF395 ZSCAN31

Column: 13073_2015_228_MOESM2_ESM.xlsx-CNTRL-Gene
Genes (45): ABCC3 ACLY AGER AIPL1 AKAP17A APBB3 ARFGEF1 ARID5A ATP6V1C1 ATP6V1H BPNT2 CALML4 CAPN3 CATSPERB CEBPD CLEC2D CNTN2 COPS4 CPNE3 CUL2 CXCL2 EDIL3 IL23A IZUMO4 KLF10 LTF MTDH OLFM4 PSMD1 RAB2A RMDN1 SBNO1 SERINC3 ST8SIA5 STEEP1 TERF1 TF TMOD1 TNNT2 TRAF1 TREX2 UBR5 VCPKMT WASHC5 ZFP64

Column: 13073_2015_228_MOESM2_ESM.xlsx-COL6A2-Gene
Genes (145): ABCD3 ABCD4 ACADVL ACTR2 ADAM11 ADGRB1 AGER AMT APBA3 APBB3 ARF3 ARF4 ARHGEF1 ARID5A ASGR1 ATAT1 BZW1 CAND1 CAPN10 CAPZA1 CBLL1 CCDC28B CCNL2 CDK10 CDK5RAP3 CEBPZ CENPT CHST5 CLASRP CNTNAP2 COG5 COPB2 CRTC1 CUL2 CUL3 CXXC1 CYP51A1 DDX6 DHX57 DLD DNTTIP2 DR1 ECSIT EIF3J EIF5B ELP5 EMP2 EWSR1 FRS2 FRS3 GABBR1 GFPT1 GGA1 GNB3 GNG13 GTF2E1 HIC2 HIP1 HPS1 IL13RA1 KCNK12 KPNA1 LGALS4 LMF2 LRPPRC LZTR1 MAP2K7 MAP3K10 MAPK11 MCOLN1 MED15 MPST MRPL35 MTHFSD MYCBP MYH3 NCAPH2 NOL12 OSBPL7 PDE4C PDXDC1 PEMT PEX13 PICK1 PIDD1 PIP4K2C PLXNB1 POLL POLR3B PPM1H PPP2R5E PPP6R2 PTGES3 QTRT1 RAB11A RAB1A RAB21 RALGDS RAP2C RPAP3 RYR1 SCD SCNN1D SEC31A SEMA6C SFI1 SGSM3 SLC16A8 SLC2A11 SLC38A1 SLC4A3 SRBD1 SRP54 SRP72 STAM TAF13 TAF1C TBC1D15 TBC1D22A TBK1 TBKBP1 THAP7 THUMPD1 TJAP1 TMED2 TMEM74B TMPRSS5 TNFRSF14 TOP3B TRIOBP TSPOAP1 TWF1 UBE2N UBFD1 USP20 USP7 VAMP7 VPS9D1 WBP11 YJU2B YME1L1 ZBTB48 ZC3H15 ZMPSTE24 ZNF276

Column: 13073_2015_228_MOESM2_ESM.xlsx-CUL9-Gene
Genes (22): ACADSB AGTR1 ALDH18A1 AQP9 CDC42SE1 COPA GRIA1 GRIK3 IGFBP4 LILRA3 ME3 MMP1 MYCN MYOZ2 NMU NPY1R PAQR6 RAMP2 SLC20A2 SPTBN4 TPPP TRH

Column: 13073_2015_228_MOESM2_ESM.xlsx-MTUS2-Gene
Genes (97): AMIGO3 ANAPC2 ANKRD46 ARFIP2 ARHGEF1 ARMC8 ARVCF ASCC1 ATF7IP ATP13A3 ATP2C1 ATP6V1C1 ATXN2 AZIN1 BMPR1A BPNT2 CAPN10 CCDC9 CLASRP CLPX COL9A2 CUL2 DHX57 DMPK DNM1L DUSP26 EFR3A EMC2 FAAH FGD6 FXR1 FZD6 GJC2 GSK3B GTF3C3 GUK1 IDUA ILK IZUMO4 KIF1C KRAS LEMD3 LMNA LRPPRC MAN1B1 MAP4K3 MBTPS2 MNT MXD4 NFYB NKRF NUDT21 OSGIN2 PAPOLG PARG PDS5A PHF1 PICK1 PIDD1 POLR2L POLR3B PPP1R12A PTGES3 PTPN11 PTPN12 PUM2 QSOX1 RABL6 RAD21 RB1CC1 RBM41 RING1 RNF13 RNPEPL1 RP2 SCYL2 SGSM3 SH2D3A SH3TC1 SNRPN SNX4 SOS1 TBK1 TERF1 TMEM63A TMOD3 TNFRSF14 TOE1 TOMM70 TSPAN32 U2SURP UBE2D1 UBE2W WDCP XPOT ZBTB48 ZNF580

Column: 13073_2015_228_MOESM2_ESM.xlsx-OSBPL10-Gene
Genes (45): ACACA ANXA3 ARID5A ATP6V1C1 C7orf25 CAPN5 CD151 CDH1 COX15 DOCK6 EIF2AK1 EIF3G ERCC4 FADS2 FBXL12 GPD2 H2AC11 IER2 ITGB4 JUN LRRC8D MED1 PDCD10 PDLIM4 PDLIM7 PSMD1 PSMD11 RNF128 ROBO3 RPGRIP1L RPL37A RPS15 RRAS SCD SEPHS2 SPTB STX3 SULT1C2 TRIOBP TXNRD1 UBFD1 UBN1 USP7 WBP11 ZC3H12A

Column: 13073_2015_228_MOESM2_ESM.xlsx-PIK3CA-Gene
Genes (68): ABAT ARHGAP11A ASNS ATP7B BBOF1 CDC25A CDSN CEBPG CFAP20 CFAP44 CFB COL1A1 COL1A2 COL3A1 COL4A5 CRAT CROT DNAI7 EFCAB11 EMC2 EVL F7 GALNT10 GOLM1 GP2 HSP90AB1 HSPA4L HTATIP2 IMPA1 LRP8 LRRC17 LRRC31 MAD2L1 MAP3K1 MAST1 ME2 MUC1 NAT1 NAT2 NCAM2 NEK11 PPP1R3C PRPSAP1 PTDSS1 PTPRT PVR REPS2 RHBDF2 SEC14L2 SEPTIN8 SETD6 SH3BGRL SIDT1 SLC25A13 SLC25A32 SLC28A1 SMYD3 SPEF1 TBC1D2 TGFB3 TMC5 TSPAN15 USP36 WBP1L YRDC ZBTB18 ZFAND1 ZMYND10

Column: 13073_2015_228_MOESM2_ESM.xlsx-PMFBP1-Gene
Genes (10): ADGRB2 CNKSR1 CPLANE2 FBRS KAT8 MTCL1 MUL1 OSGIN2 SDCBP SETD1A

Column: 13073_2015_228_MOESM2_ESM.xlsx-POTEF-Gene
Genes (16): ADAMTSL3 B9D2 BIN3 COBLL1 DHX15 DLG1 ETHE1 GUF1 IARS1 KCNAB3 MFN1 MYNN SLC30A9 SRP72 SRRD TOMM70

Column: 13073_2015_228_MOESM2_ESM.xlsx-RAPGEF4-Gene
Genes (11): ARHGEF18 BBC3 DNTTIP2 DOK1 GTF2F1 HYAL4 IZUMO4 LTB SAFB2 ZNF23 ZNF639

Column: 13073_2015_228_MOESM2_ESM.xlsx-RPGR-Gene
Genes (47): ABCB8 ADAMTSL3 AKAP17A ARHGEF1 ATF7 CCDC9 CDK5RAP3 CEBPZ CHRNA10 CTBP1 DGKQ EXTL1 FBXO21 FNBP1L FOXJ2 FZD6 GYG1 IDUA ITIH4 IZUMO4 KIDINS220 MICALL2 MUS81 NCOA1 PCDHGA1 PIDD1 PIGK PILRB PLCXD1 PVRIG RAB23 RIC8B ROCK2 RTEL1 SAFB2 SH3TC1 SMARCC1 TBKBP1 TMUB2 TNFRSF14 TNIP2 TOP3B TRAPPC14 TSPAN32 VILL ZNF276 ZNF672

Column: 13073_2015_228_MOESM2_ESM.xlsx-SCLT1-Gene
Genes (27): AIF1 ASIP ATAD2B CD37 CD74 CEACAM21 CSNK2A1 DPEP1 ESF1 GMFG HCLS1 HLA-DMA HLA-DMB HLA-DOA HLA-DPB1 HLA-DRA LST1 LY86 MYO1F NPC2 PPP6R3 SASH3 SELPLG SOAT2 TREM2 TSPAN4 TYROBP

Column: 13073_2015_228_MOESM2_ESM.xlsx-SDHAP3-Gene
Genes (5): LDAH PIP4K2C POLL PRPF40A TEKT2

Column: 13073_2015_228_MOESM2_ESM.xlsx-SUN1-Gene
Genes (14): AMN APBA3 BCL3 CUL3 DMWD DYNC1LI2 PARG RABGAP1 SAFB2 STX10 TNFRSF14 ZC3H12A ZFR ZNF576

Column: 13073_2015_228_MOESM2_ESM.xlsx-TNC-Gene
Genes (15): ADORA3 ANKS1A ATMIN CLN3 CLPX DEK HERC4 ICE1 JMJD1C NINJ1 PLCE1 SMURF2 TRAPPC6A TREM2 ZDHHC24

Column: 13073_2015_228_MOESM2_ESM.xlsx-TRANK1-Gene
Genes (10): APBB3 CLDN10 FZD1 IL12B KPNA3 MEIS1 P2RY10 PLS3 PVRIG ST8SIA5

Column: 13073_2015_228_MOESM2_ESM.xlsx-VWDE-Gene
Genes (62): ABCC3 ABCG4 ALS2CL ARMC8 ATP13A3 ATR CENPQ CPSF6 DLG1 DR1 DYRK1A EIF4A3 ELN FUBP1 GDAP2 GNAI3 GTF2E1 GUCY2D GYG1 IDUA KRR1 LOXL1 MAPK8 MED20 MEGF6 METAP1 MIER2 MRPL42 MST1R NCBP2 NFYA NOC3L NOL11 NRAS NUP107 NUP160 NUP54 PACS1 PDCD10 PDLIM1 PER1 PHLDA3 PODNL1 POLR2B RIN1 RPAP2 SDAD1 SH3TC1 SMC3 SNX4 TAF5 TICAM1 TOM1 TTF2 U2SURP UBTD1 USO1 USP1 USP16 WDR3 WDR91 ZNF146

Column: 13073_2015_228_MOESM2_ESM.xlsx-ARFGEF1-Gene
Genes (63): ACAT2 ACTL6A ACTR3 ADCY6 ADGRB3 APH1B AVPR2 BDNF CCT5 CDKN3 CLDN15 CPE CTSB DPAGT1 DRG1 EIF3E EPRS1 FAM110D FOXRED2 G3BP1 GGH GMPS GRAMD1C HDAC2 IFI30 INTS8 KANK3 LTBP3 MAPK8IP3 MMP1 MMRN1 MYO15B MYOZ3 NOVA1 NPFF OLFM1 OSBPL7 PARP3 PDSS1 PHYHIP PLCH2 POMGNT1 PREP RAMP2 RAMP3 RPP40 SEC63 SEZ6L SLC33A1 SPAG5 SSR1 STIP1 STMN4 STT3A SUMO3 TARS1 TFRC TK2 TMEM38B UCHL5 VAMP2 ZNF287 ZPR1

Column: 13073_2015_228_MOESM2_ESM.xlsx-ARMC4-Gene
Genes (23): ABCA5 AFF3 BID CDC20 CDC25B COPS4 CSNK1G3 DELE1 DUSP9 GNL2 IGBP1 MAOA MPHOSPH10 NR3C2 PIGV POLR2D RBM28 SLC22A5 TBC1D15 TMEM144 TOM1L2 UTP11 YARS2

Column: 13073_2015_228_MOESM2_ESM.xlsx-BRCA2-Gene
Genes (73): ACP1 ADGRL3 AP2M1 ARMCX1 ATG7 ATP5MC3 AURKB B3GNT4 CCDC7 CCT7 CENPC CENPM CHRNA1 CLCN6 CLK4 COX7A2 CTSO DIXDC1 DTYMK EDNRB EIF2B5 F8 GNAS HJURP HMCES HMGA1 HSPE1 IGF1 IRS2 KIFC1 KMT2A LEPR LHX2 MAN2A2 MCC MCM2 NDUFB3 NDUFB5 NUTF2 PCF11 PCLAF PDE11A PDK4 PLSCR4 PSMB5 PSMD2 RAB11FIP2 RAE1 RAG1 RANBP1 RNF125 RSBN1 SEMA6D SETBP1 SLC4A5 SMARCB1 SNAP23 SNRPC SNRPD3 SNRPG SPC25 TAF11 TGFBR3 TK1 TRAF4 TUBA1B TUBGCP5 UBE2L3 UFD1 VPS39 ZBTB1 ZMYM6 ZNF280D

Column: 13073_2015_228_MOESM2_ESM.xlsx-CACNA2D4-Gene
Genes (41): ACTN4 AGGF1 ANKRA2 APH1B ASF1A C12orf43 CFAP43 COX4I1 DCPH1 DCPS DYNC2LI1 EIF3K ERBIN FAM234B GDAP1 GPI HMGB1 HNF1A HNRNPUL2 IFT81 INA KRT6A MATCAP2 NDUFS5 NXPH4 PABPC4 PLCB3 SARS2 SCRN3 SLC16A6 SLC24A1 SLC27A2 SNX3 SPRR1B TBC1D19 TCTN1 TESMIN THPO TPSG1 UGCG YBX1

Column: 13073_2015_228_MOESM2_ESM.xlsx-CHD8-Gene
Genes (35): ADGRL2 AMT ANKS1A AP3B2 ARPC2 ARPC3 CDKN3 CLIC1 DYNLT1 EPCIP GMPPA GP6 GRM6 KLF15 MAGI1 MAOA MTX2 NHERF4 NUSAP1 PCLAF PIGZ PSMB1 PSMD14 RAB40B RAD52 RRM2 SMYD3 SPC25 SYNGR4 TMSB10 TRMT13 TUBA1C TUBB4B TXN WDR1

Column: 13073_2015_228_MOESM2_ESM.xlsx-GCC2-Gene
Genes (73): AK1 AKAP10 ANKS1B APPL2 ARPC1B ARPC5L ASB8 ASS1 ATG4B BCL2 CARHSP1 CDKL2 CDKN2AIP CENPB CENPC CEP290 CEP68 CHPF CKAP4 CREBL2 DNAJB2 DTYMK EDNRB EIF4E2 FBXO21 GAB2 GIPC1 GMPPA GRIN2D GUK1 HOMER3 IL11 ILKAP INF2 KDELR3 LIFR LSR MAGI1 MGAT1 MXD3 NAGK NUPR1 OSBPL1A PCMTD2 PELO PLAUR PLCB3 POMP PPIC PPP1R7 PSMB7 RAB20 RGS5 RPGR RPS6KA4 SCAPER SCN7A SEC13 SEC61B SLC24A1 THAP10 TMED9 TMEM258 TMSB10 TNFRSF12A TRAPPC11 TXN VASP VPS41 WDR19 WDR7 ZCCHC8 ZNF33B

Column: 13073_2015_228_MOESM2_ESM.xlsx-GGA3-Gene
Genes (354): AASS ABCA5 ABCA6 ABCA8 ABCB1 ABCG2 ABHD2 ABLIM3 ACP1 ADCY1 ADGRB3 ADGRL4 ADH1A ADH1B ADH1C ADIPOQ AFF3 AHNAK AKAP12 AKAP13 AOC3 APC APEX2 APOBEC3A APOD ARFIP1 ARHGAP6 ARPC1A ASTN1 ATF4 ATG2B ATP5MC3 ATP5MF ATP7A ATP9A ATRX AVPR1A BBS1 BCL2 BICRAL BIRC5 BLTP1 CA9 CACNA2D1 CACNA2D2 CACNB4 CACYBP CALCRL CAVIN2 CBS CCL7 CCNB2 CCNG1 CD36 CDC20 CDC25A CDC25B CDCA3 CDH5 CDKN2D CDT1 CEBPB CENPA CENPM CEP68 CHD9 CHEK1 CHEK2 CKS1B CLDN11 CNBP CNIH4 CNR1 COL15A1 COPS5 COQ3 COX5A COX7A2 COX7B CSTB CTC1 CTSO CYC1 CYP2A6 DAAM1 DCLK1 DDIT4 DDX39A DDX49 DGUOK DIXDC1 DLC1 DMXL1 DNAH9 DNAJC9 DOC2B DOCK1 DRG1 DST E2F1 EBF2 ECE2 EDA2R EFCAB14 EHHADH EIF2S2 ELK3 ELOC EMCN EMD ENO1 ENTPD5 EXOSC4 EZH1 FAAP24 FAM117A FAT4 FBXL6 FBXO38 FLG FZD4 GAPDH GAS7 GCNT4 GLRA3 GPRASP1 GRINA GRM3 GRPEL1 GRPR GSTM3 GTF2A2 HDGF HERC3 HEY2 HMCES HMGA1 HPSE2 HSF1 HSPE1 ICAM1 IQGAP2 IRS1 ITM2A KCMF1 KCNE1 KDR KIF2C KIF5A KL LAG3 LAMA2 LAMA3 LASP1 LDHA LEPR LIN7A LIPE LRBA LRCH1 LRRTM2 LSM4 LSM7 LTBR LUZP1 MAGI1 MAGOH MAN1A1 MARF1 MBD4 MCM2 MCM6 MCM7 MED1 MED8 MEMO1 MLF2 MMP16 MMRN1 MMRN2 MPHOSPH8 MPPED2 MRGBP MRPL13 MRPL17 MRPL48 MRTFB MTCH2 MYCT1 MYH11 MYOM1 MYOM2 NACAD NAP1L2 NAV3 NCOA1 NDUFA6 NDUFB3 NDUFS2 NDUFS3 NDUFS5 NIBAN1 NIPSNAP3B NR5A2 NRXN3 NXPE4 OIP5 OSBPL8 P2RY4 P4HA1 PALLD PCDHA10 PCDHA3 PCDHB11 PCDHB12 PCDHGA3 PCDHGA9 PCDHGB6 PCGF1 PCNX1 PCYOX1 PDE2A PDE8B PDGFD PDLIM3 PEAK1 PFDN2 PGM5 PGR POLA2 POLR2D POLR2F PPIE PPIH PRCC PRKCE PRKG1 PSMA2 PSMA4 PSMB4 PSMC3 PTCD3 PTPRG PUF60 RABEP1 RAD51 RAD54L RAN RANBP1 RAPGEF2 RAPGEF4 RASA1 RBL2 RBM34 RBM8A RBX1 RECQL4 RFC4 RGS5 RHOT1 RIPK2 RNASEH2A RNF125 RPN1 RPS6KA2 RUNDC3B S100A8 SCN2B SCN3A SCN7A SEC24B SEC61A1 SEC61G SEL1L SEMA3G SEMA5A SFPQ SHMT2 SIDT2 SIGLEC6 SLBP SLC12A6 SLC27A6 SLC4A10 SLC50A1 SLC52A2 SLCO2A1 SLIT2 SNRPA1 SNRPB SNRPD1 SNRPE SNRPF SNRPG SNX29 SORBS2 SPARCL1 SRSF3 SRSF9 STARD13 STIP1 SVEP1 SYNE1 SYNPO2L TAC1 TACC1 TACC3 TAGLN2 TAL1 TEK THRA THSD7A TMBIM4 TNN TNS1 TNXB TOR3A TPI1 TRAIP TRHDE TRIAP1 TRIM68 TRMU TSPAN7 TTC28 TTC33 TUBA1C TXNIP UBE2C UBL3 UGT2B4 UMPS USP39 VDAC2 VPS13C WDFY3 WDR33 WDR7 WIPF2 XRCC6 YARS1 ZBTB16 ZBTB20 ZBTB38 ZEB1 ZKSCAN8 ZNF132 ZNF154 ZNF175 ZNF208 ZNF407 ZNF423 ZNF7 ZSCAN12

Column: 13073_2015_228_MOESM2_ESM.xlsx-GLG1-Gene
Genes (73): ACYP1 ADD1 ADGRB3 ADRA2A APOO ARPC1A ATG3 ATP5MF B4GALT4 BCAS2 BUD23 BUD31 CA9 CBR3 CHAC1 CMA1 COX4I1 COX5B CPA3 CYCS DIO3 EFNB3 ESRRA FAM234B GAPDH GID4 GTF2A2 HEBP1 HEBP2 HIKESHI HMBS HNRNPA2B1 IL33R KRT2 LAMA2 MBD4 MED6 MED8 METTL5 MRPL3 MRPS22 NDUFB3 NDUFB5 NMI OPHN1 OR2C1 PDAP1 PFDN2 PIP4K2B PKM PSMA3 PSMA4 PSMC2 PSMG1 QRICH1 RBM34 RNF7 RPL39L RPN1 RPP25 SCN7A SEC61G SIGLEC6 SLC18A2 SLC35E3 SNRPG SRP19 SSBP1 TMEM258 TPRKB UBE2D2 WBP1L ZNF324B

Column: 13073_2015_228_MOESM2_ESM.xlsx-ITGA8-Gene
Genes (17): ATG4A CBX2 CEP68 COQ3 CTF1 CXCL14 HCCS HMGB3 LDHA NCAPD3 PGK1 PLCD1 RBPMS TFRC THBS3 VAMP2 YARS2

Column: 13073_2015_228_MOESM2_ESM.xlsx-ITGAV-Gene
Genes (73): APOC1 APOL5 APOLD1 ASF1B ASRGL1 ATP1A2 ATP1B2 BABAM1 CASQ2 CAVIN2 CD68 CD72 CDC20 CDKN3 CENPM CKAP4 CKMT2 CTNNA3 CTSB DOCK9 DOK3 DOT1L DTYMK E2F1 EDA2R EGR3 EZH1 F8 FAM32A FBXO3 FHL5 GPR20 GTF3C5 H2AX HINT1 IFI30 ITGAX JADE2 JAG1 LDB3 LILRB4 LMNB2 LSM3 MAN2B1 MEX3D MPL MXD3 MYBL2 MYO9B NEBL PDK2 PILRA PKMYT1 PRDX4 PROZ PURA RND2 RRM2 SGCA SIGLEC7 SLC2A5 SLC7A7 SMARCB1 SNRPG SNTG2 SPC25 SPRY1 TAC1 TCF3 TK1 TRMT1L TUBB4B VAMP4

Column: 13073_2015_228_MOESM2_ESM.xlsx-MACROD2-Gene
Genes (35): ADAMTSL3 ARHGAP19 COPE COX7A2 DAP EDN1 EZH1 FAM204A FHL2 GPHN HNRNPA0 IFT38 INF2 KCNMB3 L3MBTL1 NDUFB2 NDUFS6 NT5DC2 NT5DC3 OSBPL9 PDK2 PFKFB1 PGR PIK3R2 PKM PPP1R12B SEC61A1 SEC61B SLC31A1 SMAD7 TAC1 TARS1 TMSB10 TXN WDR19

Column: 13073_2015_228_MOESM2_ESM.xlsx-MPP6-Gene
Genes (48): ADIPOQ ATP6V1F BCL3 BUD23 C11orf24 CELSR2 CHCHD7 CLTA DDO DEDD DLGAP2 DYNLL1 EFNB3 FRY FTSJ1 GLRB GNL3L GPD1 HNRNPDL IDH3G INTS15 ITGA2 KIN LIN37 MAOA MCC MCOLN3 NLGN3 NRBP1 NUTF2 PCGF1 PER2 PIP4K2B PLOD3 PRIM2 RPIA SF3B4 SHB SMAP1 SNRPG SPTBN4 TG THAP11 TMSB10 USB1 VAMP8 ZC3H3 ZNF516

Column: 13073_2015_228_MOESM2_ESM.xlsx-PHEX-Gene
Genes (20): ACP2 APOO ARHGAP6 ATP5MC3 CDK5R2 CSTF3 CTSG DERL2 FZD4 GAPDH GPI HDC INA MTCH2 NDUFS3 PLPP1 PPIB SPARCL1 TMEM147 ZBTB16

Column: 13073_2015_228_MOESM2_ESM.xlsx-PXDNL-Gene
Genes (250): ABHD2 ACTB ACTN4 AFF3 AGTR1 AHCYL1 AHSA1 ANKRA2 ANKS1B ANP32B APH1B ARPC4 ASB7 ATF7 ATP5MF ATXN2 AURKB B3GNT4 BAMBI BBS4 BCL2 BIRC5 BMPR1B BTBD1 C5AR2 C6orf120 C9orf40 CACNA2D2 CAMKV CARS2 CBX2 CCDC170 CCHCR1 CCPG1 CDC20 CDC25A CDCA3 CDCA4 CDKN3 CDT1 CELSR2 CHAC1 CHAF1B CHEK2 CKS1B CLTA COX5B CPE CREBL2 CRTC3 CRY2 CSNK1G3 CSPG5 CTDSP2 CTSV CYBRD1 DCPH1 DELE1 DIPK1A DNAJC16 DNMT3B DUSP9 EDA2R EFCAB14 EFNA4 EFS ELK3 ESR1 ESRRA ESS2 EXOSC7 EZH2 FAM234B FANCC FANCG FBXL7 FBXO38 FKBPL FLRT1 FPGT FRS2 FRY GAL GAPDH GLI3 GMDS GPR135 GREB1 GRIA1 GRIK3 GTF2H4 GTF3C5 HMG20A HMGN1 HOXB2 HOXB3 IFRD2 IGF1R IKZF4 IKZF5 IL17RC INSR ITPR1 JADE2 KCND3 KCNE4 KCNK12 KDSR KIF16B KIF1C KIFC1 KLF5 KLHDC3 KLHL3 KPNA5 LMNA LMNB2 LRP3 LSM2 LSR LYPD1 MAP3K12 MARCO MASP2 MCC MCM3 MCM7 MINPP1 MMRN1 MNX1 MRPL11 MRPL2 MRPL58 MRPS12 MRPS17 MRTFB MTCH1 MXD3 NARF NDUFV1 NFASC NFKBIB NMU NOVA1 NR3C1 NRIP1 NT5DC2 NUDT1 NXN PAK4 PARP11 PCBP4 PCMTD2 PDAP1 PDCD5 PDE9A PFDN6 PFN1 PHGDH PJA2 PLAAT1 PLCB3 POLD1 POLR1C POLR2F PPM1G PRKAB1 PSMC1 PSMC3 PTMA PTPN13 PTPN9 PTPRT RAB30 RAB5B RAC3 RALY RANBP1 RAP2B RASAL1 RBM38 RBM42 RCOR3 RFC2 RIC8B RPS6KA4 RYR1 SDF2L1 SEC13 SERINC1 SEZ6L SIVA1 SIX3 SLC39A6 SLC7A2 SMARCB1 SMCO4 SNRPD3 SPATA6 SPC25 SPG11 SRF STAG3 STK32B SUV39H1 TACC3 TAF11 TBC1D15 TBC1D9 TBCC TEX30 TFCP2 TIMCC TLE1 TM2D1 TMEM132A TMEM74B TMPRSS6 TMSB10 TNNC2 TOMM40 TRAF4 TRAIP TRIM23 TRPM8 TSPAN3 TSPO TUBA1B TUBB TUBB4B U2AF1 UBE3B UBIAD1 UFD1 UGCG UQCRC1 USP8 VPS37B VPS39 WDR46 WDR74 XRCC3 ZFX ZMYM6 ZNF136 ZNF175 ZNF254 ZNF280D ZNF430 ZNF550
